Paper: PMC7612378
Source: Rummagene, which extracts columns of genes from supplementary tables. Genes are given as human symbols even where the study used another organism, and not in the table's order.

Column: EMS140646-supplement-Source_Data_Table_1.xlsx-Sheet1-Unnamed_31; EMS140646-supplement-Supplementary_Tables_1_5.xlsx-Supplementary_Table_5-Unnamed_13
Caption: 50, 75 and 100% reconstituted. Alpha was 0.05 for analysis of statistical significance. See **Supplementary Data Table 1**
Genes (22): CYC1, NDUFAB1, NDUFB5, NDUFA2, NDUFS6, UQCRH, COX5A, UQCRC2, COX17, NDUFB10, ATP5F1D, NDUFV2, UQCRC1, ATP5PB, NDUFS1, NDUFA10, NDUFB3, NDUFA8, COX6C, NDUFA7, COX5B, NDUFS8
